Paper: PMC7836111
Gene lists read by software from the paper's tables and supplementary files (Rummagene). Names were converted to human gene symbols, whatever the organism studied; row order is not kept.

Column: media-7.xlsx-upregulated_genes-2142_genes_are_up-regulated_by_IL1b_adjusted_p-value_0_05_log2FoldChange_1_and_normalized_number_5
Caption: 735 genes were significantly induced by IFNα, 1218 by IFNβ, 1106 by IFNγ and 21**4**  Supplementary Table 4. List of all genes with normalized read counts in each replicate at Control and IL-1β treated Human Primary Proximal Tubules (HTTP), log2 (fold change), p-value and adjusted p-value as well as upregulated gene list and GSEA analysis
Genes (1492): GRHL1 EHMT1 ISM2 LMO3 MAPKBP1 EN2 OASL ZNF750 DNER PODXL GRIK1 NPIPB5 UNC5B PPP1R13L TSHR BTG1 CCL11 MBOAT4 HLA-DRB1 SLC18A2 TAS2R31 BRCA2 C6orf132 TEC UNC13A GPR21 CA9 UGT1A4 RIMKLA ANKRD36 ZFHX4 IGFBPL1 POMZP3 CPAMD8 AOAH KRTAP5-1 CCDC184 RBM44 NETO1 SLC16A10 TMPRSS3 DAZL LMOD3 DEPP1 MAP1LC3C PCDHGA12 PCLO NCKAP5 BRIP1 NAB1 IFNE NFAT5 PSMB10 CREB3L2 ATG7 UGT1A5 EGFR TET2 PCDHGC5 GK3 NRN1 TLR5 ZSWIM5 SDC4 MEP1B SLC25A36 RFX4 CFTR SULT1C3 HORMAD1 RNF183 CCDC83 ADAMTS20 PILRA TNFRSF11A VPS13B SMG7 TAS2R30 PLSCR1 ADAM21 IL1RAP SLC6A12 SLC7A2 PCDHGA11 RSAD2 USH2A EP400 OR6A2 C11orf16 BMAL2 MARCKS CLEC4A POLQ CFB BAIAP3 HGF CD209 HNRNPD RUBCNL CPXM1 ZNF407 CCN4 CACNB4 MALL LHFPL4 POPDC1 ZNF519 WTAP ABCA10 TREH NR4A2 CTNND2 KCNMB3 GK C2orf72 CHSY1 USP34 SPDYE5 MATN1 IL12RB1 ZNF385C CDYL2 CHRM5 STPG4 DAPK2 FEZ1 MAB21L3 SLC22A13 MLANA TCHH LRRN3 MEOX2 FABP2 IGFBP5 SLC15A2 TNFAIP3 ATF7 SLC24A3 FAM177B OAS2 RNF152 PIAS2 SOX7 CACNG8 CAV1 SLCO4A1 DISP3 SMAD3 POU5F2 PDE6C ARID3A KCNIP2 IL17C CXCL10 FOXI3 SRGN PLEKHG7 PDLIM4 PRLR TIAM2 OLFM2 ITGA1 IL18R1 FABP6 ERVFRD-1 ATXN1 RHBDL2 RHOJ SERPINA10 KMT2E PARP8 TOX3 KSR2 LOXL2 GNAT2 WT1 BICDL2 PI3 SERPIND1 FAM219A TMCC3 OR4F15 OIT3 CC2D2B ANGPTL7 SPATA1 RSPH4A NCCRP1 SPSB1 MYH15 ZNF804A LRRC4 NKX6-2 LRRC9 MYRFL IRF1 HMGA2 C8A HHLA2 KDM7A DENND2B CMYA5 BATF3 SIRPB2 BICRA TAS2R20 LNPK HIVEP2 ANKRD37 OR2A2 HAS2 NBPF12 NFIC XDH COL10A1 ARHGEF4 GRIN2D SV2B CRYGS TFR2 OR10A4 PRKD3 ETS1 P4HA2 CDH18 BCL2A1 ABCA9 ACSL4 SLC6A14 CHST2 BIRC6 AICDA BIRC3 TRIM66 BCORL1 HOXD11 TNFRSF18 C15orf62 RELN DGKB CCDC196 BBC3 UBE2V1 STEAP1 EPSTI1 KIAA1217 SLC35G5 PPTC7 PCDHA13 SATB2 IRAK2 DCC TAP2 MSS51 PLAUR CLDN18 CPED1 PTK2B CSF2 EHF SPDYA MYH11 POU5F1B MAPK7 ACSL6 ARHGAP40 PTBP2 NRP2 SPDYE6 FNDC5 COLGALT2 UPK3B SAA4 RASA2 PPM1E LRIG1 DENND5A KHDRBS3 SAMD8 ANGPTL1 ARFGEF3 TAS2R43 SLC6A4 CYP7B1 KCNAB1 RUNDC3B MMP12 ZG16B AHI1 CFAP410 CD226 GABRR2 NLGN4Y MMP10 CXCL16 CXCL8 BRINP2 SRRM2 UBTD2 ZC3H12A PSMA6 C11orf96 NEURL3 CAVIN4 GBP2 PDK1 LPIN1 RIPOR2 BICD1 MTSS1 PLPP3 ESR2 GNA14 LAMP3 MKI67 NME9 PLOD2 SEPTIN4 PRB3 IL33 PF4V1 SETD5 ARK2C CYP3A5 ACRV1 PPP1R3C BPGM BID HLX KDM3A CLIP3 INHBA ASGR1 TNFSF13B CASP10 PDZD2 NAV3 ARG1 APLN MMP13 NIM1K TIGIT SPSB4 FNBP1 CCNE2 PLEKHG4B CDK18 RFTN2 KDM4C EBI3 GPR37L1 ATN1 RAB6B PML DST NEK10 GNA15 IL1A TMEM106A ZNF708 MAP3K5 STAP1 RAC2 GPR17 NR0B1 CTSK CCDC15 LANCL3 FAM78B NAALAD2 ABO ESCO2 KCTD3 NFKB1 CEMIP CCL28 STXBP5 TRPC5 IFNAR2 POLR2A S1PR1 MMP9 NKD1 PTPRK TREML1 PIP5K1B SLC10A1 INSYN2A IL10RA CD1D GFPT2 PCDH19 MPP2 KCNK1 RTTN TNFRSF11B LBH GOLGA8A ADAM20 PAX8 TRAF3IP2 PKD2L2 CHRNB2 ZNF827 CRTAC1 NPNT NYAP1 RASGRP1 CCDC60 SPATA12 TNFAIP2 CAMK1D ADAMTS9 SV2A PCDHGA10 DCAF4L1 RAB33A SLC37A1 IL24 NEDD4 RAB20 POU2F2 EVI2A MAP1B TMEM132A GALNT18 FAM111B PIGR GCH1 IL23A TP53INP2 PLAC8L1 EP300 TFAP2C PCDHGC3 ICA1L MUC16 MT3 LSMEM1 LAPTM5 SERPINE3 COL6A6 RASSF2 CD69 NGF GNAO1 EFCAB9 CNTNAP1 ZNF80 RAB42 TAS2R50 SIRPB1 IFNLR1 OSCAR FMNL3 STXBP5L ADGRV1 SLC4A9 BEST1 MAMLD1 ABHD12B SLC38A4 PTX3 CLIC6 NPPC ZEB1 TAS2R3 CXCL12 GYPE IKZF4 PGR COLEC10 MARCHF3 SPARCL1 GJB7 PCDHGA9 GNRHR PSME4 CTAGE6 SOX5 TAS2R10 PLAGL2 CARMIL3 LHFPL3 ITGB8 KRT34 DISC1 DDX60 INKA1 ARHGAP26 MUSK CYP4A22 HOXA13 PFKFB3 MAK GPR18 TNFSF14 GRK5 TLE4 TMEM74B RASSF1 CDKN2B RHEX BIRC2 MARCHF1 LRIT3 SMLR1 IFNGR1 ERN1 ZSWIM4 SAMD9L UBN2 EPGN PDE5A ATP5MGL CD274 CENPK ZFHX3 RUNX1 PRR12 DMTF1 MUC1 ZNF395 BTN2A1 NOD2 LRRC71 CAMK1G BBLN CXCL5 MSTN AKAP13 ALK GJA4 PDZRN4 MASP2 APOBEC4 CHRNA2 FSTL1 TMPRSS2 C1orf21 SNAP25 ANKDD1A NWD2 ATAD5 FAM117B NDNF LCT DGKH LDLR LYPD3 NRSN1 TPH1 NALCN GPR141 HUWE1 TAS2R13 IL7 P2RY4 CEP128 KCNRG ATP13A3 PDGFRL GPR135 GRHL2 GALNT9 INSIG1 MMP7 FREM3 CNMD PKD1L3 NFKBID SLFN5 TAS2R5 BMP3 SPMIP2 PIM2 C6orf163 ZC3H12D PIWIL4 TAS2R4 PRG4 C2orf92 CSPG5 CLHC1 ICAM1 KCNV2 TFPI2 EBLN2 ADH1A FAM110C SLC35G2 NF1 RAB38 OPN1SW GABRE OGFRL1 DOK6 ANKRD12 CACNA1A ABCA13 SLC24A5 NPIPB3 SYNJ2 ZDHHC21 ANKZF1 PLET1 GPRC5D ZNF732 MAB21L1 B3GNT5 CXCL11 KCNK2 ACSL5 SELL CCDC9B TACR1 FCMR ATP6V1C2 ADGRG2 IL36G RASSF4 FMN1 PROZ ADAM28 TGFBR1 ADRA1D AGXT2 GYS1 BLID SULT4A1 CASP7 TCN1 P2RX7 CATSPERE CELF3 DUOX1 GPHA2 SLC43A3 KCNN3 RELT CTXND1 NTN1 RASSF8 ERO1B RIPOR1 EPHA3 NEB FRMD4B SLC30A4 AFF2 OGN GHRL HILPDA BTLA LIPH GPR75 BCL2L15 DGKE NFIX TMPRSS11D GOLGA7B ACVR1C SPATA31G1 COLEC12 SIPA1L2 S100A3 PTPN12 WNK3 ESM1 IRAK3 KCTD16 OR12D2 SPICE1 IL11 DPYSL4 SAT1 SPEN ECM2 CXCL2 APAF1 SCUBE3 IL12RB2 NLRP10 VSIG1 SH3BP1 NCALD TAS2R46 LARP6 ZFPM2 MAP3K8 SLC15A3 HPSE TTYH1 SHOC1 CYB5R2 ELF3 NKTR DDIT4 GPR82 STAC3 HSD11B1 TLL1 CCSAP ANGPT2 STEAP4 SV2C ATXN7 PBOV1 FAT1 UBD SYT2 PROX2 PTGER4 FSD1L KDM2B PDE4B PNPLA8 USP31 ARID1A SRC NAMPT CCDC39 RMI1 PMP2 MTMR7 JMJD6 ACER3 RNF113B SLIT2 DNAH3 GRPR GJD4 UPB1 HEATR9 CACNB2 GBP4 RAD51B SOX9 PCDH12 MCHR1 SHISAL1 RNF24 UBAP1L EVA1C IDO1 FMNL2 MRTFB ADM SMIM5 POM121C ZNF841 GSG1 TWIST1 IER3 MAP3K15 BCL2L14 PMAIP1 EVI2B SLC25A37 KDM6B TCAF2 SLC13A4 CYP26C1 MMP1 SLC41A2 ZMAT1 RNF144B GDNF IPMK BNIP3 RSKR GCNT7 DCHS2 CST2 GPR55 C1QTNF1 CILP2 LGR5 IGDCC4 COL15A1 MAN1A1 SP2 HK2 RGS7 MGAT4C SMCO2 HLA-DOB IGF1 ANG GJB2 ACKR3 DCDC1 TXK MUC6 TNFSF15 ARL17A DAPP1 CD34 ARHGAP31 EID3 NPIPB4 GP5 WNK4 PDC ARL6 C17orf67 DSE ODF2L STC1 OVGP1 CREBBP FLACC1 AQP9 PDE8B PP2D1 CADM1 ATP10B CSGALNACT1 SLC26A7 TNFRSF9 CEP85L ZP1 MX1 RETREG1 CRHR2 ST3GAL1 CA1 AK4 ARHGEF7 SERPINB2 DDX60L NEBL PDCD1LG2 DIAPH2 PRSS48 PGCKA1 CCDC80 EPCIP GRM7 USP50 ICOSLG LRRC17 CCL7 PFKFB4 MTHFD2L SP100 GBA3 C3 HERC6 SLC1A2 TAS2R19 ABCA12 FAM13B MTCL2 RFX7 NKD2 PON1 FUT8 ADORA2A TIFA SWAP70 NUTM2G SPOCD1 FCAMR B3GNT4 PKNOX1 RIPK2 IL7R AFF3 TNIP1 TCF7L1 VNN1 HMBOX1 VPS13A ABRA GPR22 IFNGR2 SLCO2A1 HTR6 DTNA SSC5D SYTL3 ZMYND15 GLS LAMB3 LRP1B SOCS1 GABRA2 SCARF1 CCDC17 NMUR2 DAB1 PAPPA TRPA1 ELAVL2 CA8 FBRS CCL2 GPR146 PCDHGB6 MAFB MYO1B CEBPD PGBD5 MAP6D1 E2F7 MUC22 LIMS2 OR2D2 ZNF292 LRRD1 SERPINA3 WNT4 FAM234B CA10 ZNF90 SHH ZNF217 CLEC2D KLB ANKRD10 SAA1 GRIA3 CCNK ERAP2 CDC14A CALCA ADCY10 PGAM2 MSC RNF133 AAK1 ITGB1BP2 LRRC66 GPR68 NPHS1 TMIE GABBR1 TNF ISG20 DNAH12 ENPP3 HBEGF GDA ANO7 ERO1A LCOR UGT1A7 DAW1 TRPC3 LRFN5 BRD4 SCRG1 KCNC4 CXCR6 SPDYE1 TAS2R8 MNMIP1 PRDM1 HS3ST3B1 TSPYL6 TAS2R7 SERPINA6 SERPINB7 SP6 FSIP2 PPFIA4 HSPG2 KCNE5 CDCP1 LRTM3 SIRPD ATP2B1 BTN2A2 HPGDS SPTBN5 THAP10 ZBED6 AMIGO2 LOX C3orf49 CKAP2L DGKG IZUMO4 KIF14 TNFAIP6 SLC10A5 NCOA6 LRGUK ROBO4 ARHGAP11B SETD1A IMPG2 SLC35E3 TSSK4 PM20D1 ENO4 C11orf42 LDHAL6A CXCL3 SAMD3 POU5F1 RORA HLA-DRB5 FEZF2 RAPSN UGT1A3 SVIL HIGD1C ALDOB ALOXE3 KANTR CFAP44 APOL3 MEGF10 SCG3 HTR2B EMSY NFKB2 PTPRH SLC39A14 METTL24 UTY RIPPLY1 CCDC146 BMP2 ALKAL2 MFAP4 PLXNB3 STIL RAPH1 HEPHL1 GNG4 LMO2 FAM184B ALMS1 OR2A14 IL22RA1 ABCA5 GSTA1 LCN2 ZC3HAV1L PTPN23 GLIPR1L1 SLC8A3 JAM2 ACKR4 ETV6 GCSAM PGLYRP2 SEC24A TNIP3 MT1A CD160 MXI1 NR4A3 FAM186A ICAM4 SGPP2 MREG CD83 ADH6 IKZF1 NEXMIF NOVA1 CHI3L2 TAB2 NBEAL1 ANKRD36C P4HA3 TMPRSS11A NFKBIZ FUT4 CYP4Z1 C9orf72 RSPH1 KMT2C KCNK5 HHIP TNC NKX3-1 AKR1B1 LGALS9 TNFSF8 IFI44 KMT2D CES3 CXCR4 ADCY8 CDV3 LIF PPP2R5B ZC3H12C OR2AT4 SOX11 CTSS KCNC3 TNFAIP8 TRABD2A IL1B NIPSNAP3B IMPG1 KCND3 POU2F1 PROSER1 HMGCS1 CD200 CPXM2 CD40 SCUBE2 LRRC69 LRRTM2 PARP14 LRRC15 TET3 LINGO2 SPATA21 ADH4 ASXL3 ANKRD30BL SNPH PTGS1 TRAF1 P2RY14 PRH2 TMEM132D CRYBG3 LEAP2 IKBKE GBP1 PRELID2 A1CF HELZ GLRA1 CARD6 ARRDC3 TMEM154 SMG1 PRPH2 WDR26 CNGB3 GPX2 RAD54B KCNIP4 GABRB2 MAST4 DIPK2A GPR34 GPR52 VSTM2A LRRC39 TPBGL PLP1 MT1M TSPAN18 ADGRF1 PIGA KCNQ3 LUZP1 NFKBIA INHBE OMG CCL20 GBP5 ALG13 SLC19A3 CFAP96 CCDC18 MAB21L2 VNN2 OR6T1 CRYBA1 CD47 PTGS2 GNRH1 ZEB2 XAF1 B3GALT2 BEND5 IGSF6 STPG2 LRP2BP GALNT15 STUM WNT2 TENM1 RAB39A CTSE AMPD3 TMEM266 INO80D GPM6B ASB14 CEP350 SLC9B1 CMPK2 ARHGEF38 MARCHF4 ARHGAP17 REC114 SFTPD INTS6L OAS3 ZFHX2 ABTB2 CCDC200 ZKSCAN8 RGMB C3orf70 FNDC3B EFNA3 MFSD2A RAPGEF4 GPR84 SLC1A3 PTGES ROBO1 PDXP LRRC49 P4HA1 EYA1 ST3GAL6 STX11 PAPSS2 TVP23C TMEM158 ANKRD61 NLRP3 USB1 KIT POFUT4 SYCP2 RCSD1 TGM4 MX2 ZGRF1 LRRC19 FCGBP B3GNT7 PLXNA4 ARL14 GSAP INSIG2 GRIN2A B3GNT6 SAMD4A DCLK1 KCNJ14 ANO3 ABCA4 ALX4 PGM3 NXPE1 ALOX5AP UTS2B ZNF470 GPR155 KCNJ13 SOD2 WNT16 PCDHGB7 INSM2 TRIM36 SMIM18 CDKL4 NMNAT2 LIPG PTGFR ZNF703 WFDC2 UBR4 ANGPTL3 RAB40A PHF24 FLT1 SLIT1 GBP7 CXCL6 FAM13A C6orf58 FYB2 BDKRB2 TCIM SLC4A10 HLA-G DNHD1 BAALC CALHM6 C20orf141 DHRS13 ATG9B BIK SLCO2B1 OMD SLC11A2 GPR183 DNMT3L PREX1 CSF3 SAA2 IL15RA FRK EXOC3L4 DOK3 EPS15L1 WSB1 KYNU TICAM1 DRC10 PEAK1 FCRLA SEZ6 TMEM45A NOL4 EYS SLC26A9 STX19 RD3L TRPM3 POPDC3 PLN PCSK1 RFTN1 HTRA4 BDKRB1 CCL5 CSF1 LPL TICRR KIF21B C17orf78 MMP3 RNF148 PRR36 HAS3 PPP2R3C TNFSF18 QSER1 TPRG1 CDKN2D HNRNPU PDE7B PLAT RND1 TEX13B SFRP2 HUS1B ANKRD18A CLEC4E OR2D3 GJC1 RASGRP3 RIMS2 ASPN ARHGEF6 ZBTB20 IL20RB STC2 MSH4 TAS2R9 GRIN3A FTH1 CLEC2B CH25H LAMA2 TRHR ARPP21 COXFA4L3 CKMT2 DNAJB7 C1QTNF7 ABCA6 CCDC73 LSAMP SLC9C1 MPPED2 CUBN TTLL7 NHSL1 S1PR3 CDKL5 ZNF654 PRRC2C IL6 GLYATL2 KIAA0408 BCL9L CCDC7 REL GARIN1A PLSCR2 DOCK10 TTLL3 STARD4 ANKRD36B SLC22A1 SERPINB8 SMN1 CNTN2 SLC22A4 RPA4 LGI2 LHX4 JARID2 PHOX2A MAFF C2orf66 TRIB2 ARHGEF33 OSMR TAS2R14 IL4I1 SUMO4 PTPRZ1 CREB5 KMT2A LYN PPFIA2 TRERF1 ZDBF2 SRD5A2 TTN MUC13 CD82 FGF7 MBD6 SERPINB4 CLDN20 MYO1H PCDHGC4 SLC12A5 CAPN6 LCP1 FOXD4L1 COL16A1 VEGFA CXCL1 ZNFX1 NOS2 RHCG GPC5 DTX2 VEGFC RASSF5 FAM20A AVPR1B FLG2 TLR2 POU3F1 XYLT1 ZNF587 ARR3 SRCAP LRRC70 CFAP69 KIAA1755 PRSS37 MAML2 ANXA10 ECT2L ENO2 C3orf52 IQGAP2 PPP4R4 EREG DNAH11 HRNR NPIPB11 AGMO NLRC4 HLA-DQA1 ATF3 SLC26A8 IFNK CYP3A7 TMEM72 G0S2 NPTX2 EHD1 RARRES1 ARL10 TSPAN33 LDHAL6B ABAT KCNMB2 DRP2 HLA-E TP53TG5 GPR88 SUSD6 ITGAM CD44

Column: media-5.xlsx-upregulated_genes-1218_genes_are_up-regulated_by_IFNb_adjusted_p-value_0_05_log2FoldChange_1_and_normalized_number_5
Caption: Immune response genes were significantly enriched in the gene set significantly upregulated by IFNβ (**Supplementary Table 2**)  Supplementary Table 2. List of all genes with normalized read counts in each replicate at Control and IFNβ treated Human Primary Proximal Tubules (HTTP), log2 (fold change), p-value and adjusted p-value as well as upregulated gene list and GSEA analysis
Genes (1110): TCIRG1 CCND3 SERPING1 UBD CD5L PDCD1 LYPD5 HLA-E SLC38A5 PRRT2 SERPINB9 ACSL5 LIFR ZNF107 HSH2D SLC15A3 PTGIR PSMB9 FCGBP ASAH2 FBXO6 NKAIN1 DDIT4 SEMA4A TINF2 PTH2R RAB9B PXT1 SOX7 AGTR1 MOV10 NLRC5 ACE2 ZFPM2 SGK1 KLF14 IL6 IFI16 LYSMD2 SHOX2 GAL3ST4 CD47 ARMCX1 TMEM109 PROB1 CIITA GCNT2 IFNLR1 RASGEF1B RSAD2 L3MBTL4 HLA-F ANGPT1 SRGN RBCK1 CSRNP1 NWD1 RTP4 CADPS2 B3GNT7 SNAI1 CFB PATL1 B4GALT5 CITED2 GBP1 TMPRSS3 RHEBL1 IGSF8 CATSPERG RHBDF2 RAB27B MICB SLC18B1 WT1 KAT2B DGKB RORB IFI44L EIF2AK2 ABCC6 INAFM1 SLFN12L CDKN2D PTK2B OR1N1 LRCH2 BTN3A1 IFITM1 UBE2L6 C6orf62 STAT4 FOSL2 PCK1 PCDH7 ZNF296 RASGRF1 SSC5D TIMP2 TSPAN33 PLEKHF1 SH3BP1 IER5L B2M IRF2 HFE SLC8A2 CD164 KLF4 CTSS BATF3 MAP2K6 HLA-G SYT15 DPP4 MMP13 SAMD9 POU3F2 SSTR2 GRN HLX NUPR1 ADAMTSL4 SECTM1 ADM FCRLA CBX4 C1QTNF1 BMP4 GCNT4 OAS1 PHF11 NOTCH1 DTX3L IFI27L1 CERS6 THSD1 ARHGAP20 CPNE4 WHRN ANKRD53 NADK BTN3A2 MUC13 FYB1 RIPK3 FKBP11 IRF6 SAP130 CHRNB2 TRADD ERAP1 RBM11 KCNS1 RND3 MAN1C1 GRINA CCL28 SELL GAREM1 TOX ENPP1 RASGRP3 TRPC3 DDX60L IL33 B3GALNT1 CEBPD FYTTD1 CIC FBLN5 ANKRD45 FUS KL HEG1 NUGGC TAP2 CXCL11 IL12A ID3 LSR AAK1 TGM1 ZNFX1 C2orf66 FAM135A TET2 EXOC3L1 CAVIN2 ATXN7 ADPRS IDO1 P2RY1 FAP NDUFA9 PRR16 DNAJC1 AIM2 KIAA1755 UGT3A2 MYRIP DLL1 TTC38 RTL5 CASZ1 C3AR1 STING1 HLA-B GALNT3 TMEM123 CCN4 KCNH8 DPEP1 HEPH FOLH1 KBTBD8 IFI44 KCNS3 RRBP1 CCDC200 ZNF224 IRF4 ST14 FZD5 RAB8B ALPK1 KCNE1 BATF2 STIMATE DSP C1R SIAH2 NECTIN2 UBQLNL AGBL2 RCSD1 IL16 SLC1A3 GIMAP2 NUAK2 CEP295NL MTMR11 TIPE3 NR4A3 INKA1 AKAP7 ARAP2 BBC3 YEATS2 GPBAR1 IPCEF1 CASP10 RNF19B ANGPTL1 GALM SEC16B SEPTIN4 ADGRF3 ELF1 UNC5C IL15 MILR1 SLFN5 OAF SYNPO2 THTPA SAMHD1 USP18 LMO7 CD74 SFMBT2 NFASC ATP8A1 RAB20 DNAJC6 RAB19 SLPI GPR135 MCUB RBM43 TCAF2 CAMK1D PTGFR MAX ABCD1 TMEM140 HLA-DRB5 CYTIP CD38 NEK5 PI4K2B GABRB2 CFLAR ARHGEF40 GBP7 TMTC1 PDCD1LG2 CLEC2B IFIH1 GPM6A LRRC4C FUT4 PARP12 CLIP3 TMEM62 CPEB3 HERC6 SAA2 TNFSF10 TLR3 PTGS1 S1PR2 LHFPL1 KCNH7 H2BC26 GJA4 PDE4B PDE3A ZBTB42 SDS PSORS1C2 APOBEC3B LIPG IKBKE TAPBPL DAB2IP ZFYVE26 CARD11 ZFP36L2 FNDC11 ALK SPTBN5 ZNF311 MOB3C BMPR2 TENT5C SAMD9L SCARB2 PNPT1 SHFL NEFM TRIM26 FAM53A PARP3 BCL2L13 PPM1J STYK1 MAP2 NEBL GMPR COL11A1 MAK ENTPD6 MFSD12 NMI OAS3 CHSY3 DDX60 GLI3 DKK3 KYNU CIMAP1B MAPK8IP2 TMEM106A TMEM92 HLA-DRB1 FRMD4B PSMF1 OTUD4 HAPLN3 RTN1 OSR2 COL17A1 PCLO LAP3 NKX3-1 PCGF5 UBA7 IFITM2 SLC23A1 KLF6 CA9 CALHM5 HELB PDGFRL EHD4 IFI30 FGB CAPN3 COXFA4L3 ITIH4 IFIT1 SLC2A12 UNC93B1 HDX PDZD2 LAMA1 CHODL EGF XRN1 PER1 MSX1 KIAA0319 CKB USP15 PATL2 RUBCN SLC6A16 JUNB PLEKHA4 GRAMD1B PIGR GPC4 GNB4 RNF213 MLKL ACSS1 NIM1K IRF1 CACNA1A CR2 SLC12A1 PPM1K JADE2 DDO C21orf91 PPP2R2A RIPK1 ELOVL7 LGR6 APOBEC3D ARL5B RET SP140L ANKRD30BL CACNG8 ADCY4 CCDC69 TACSTD2 MAP3K8 ZCCHC2 NFIX PTGS2 CRYBG2 PRLR ACKR4 PSMA2 THBS1 FAM120C CPT1A APBA1 LIPA ZNF273 TICAM1 KIAA0040 ATF3 DHX58 SLITRK2 RIPOR2 CD34 PFKFB4 RICTOR TFEB KCNE4 BAZ1A SIX1 IGSF1 CTSO CMTR1 IRF9 CASP1 PLA1A CD274 SLC37A2 GBP6 PIK3AP1 PSME1 CMYA5 MEF2C SACK1B RMI1 RNF31 PLEKHN1 SLFN11 ADAMTS9 ISG20 IL12RB1 SEMA3D IQGAP2 LIN52 ASAH2B SCN3B COL1A1 PLSCR1 CNP ALDH1L2 PLSCR4 FER1L6 SECISBP2L CXCL9 IL11 ARPP21 DLGAP1 RABGAP1L KCNC3 EPHA7 SOX5 STAT6 IL4I1 TLDC2 SDSL IL17RE DCBLD1 HSPA5 MID1 FHL3 CDSN TXLNB IGFLR1 TNFSF13 ANGPTL4 CHAF1B HLA-DOB MID2 ARL14EPL MKNK1 TRPM3 KCNT2 CPVL PODXL BAG1 S1PR3 SP110 NT5C3A SLC6A9 PRR15 APOBEC3F TBX15 PAX2 TAPBP NUDCD1 MUC1 CALHM6 TMEM54 PPP2R2B SOCS2 FBXL7 MR1 PARP8 STX16 TRIM14 ADGRB3 NAT8 BTC MYCBP2 XAF1 GBP4 HES7 THEMIS2 FAM124A SIRPB2 CACNA1I LRATD1 RUFY4 DNER TRANK1 OASL PSMA6 FLT3LG RNF114 DBF4B BRCA2 GBP3 TRPV2 MOCOS VAMP5 ARL9 NPNT CD7 ACOT7 CALD1 ACP5 TEKTIP1 C17orf67 UBALD2 SERTM2 PLP1 SOCS1 ZC3HAV1 NR1D1 ERICH3 SP2 PSMA4 SPATA13 VTCN1 KLK10 MASTL IL22RA1 IL23A MST1R NCOA7 SMG1 KCTD19 CBR1 PROX1 TFAP2A AMOTL2 NRN1 PSMB8 LRRC28 SMG7 SP100 PIWIL4 ARHGEF19 GNG5 TLK2 FAM13A GPR37 CCNA1 AVPI1 B3GALT4 MYH14 STAP2 ACVRL1 DNPEP TNFSF18 NCAM2 TCF21 HCST TRIM21 STARD4 BAHCC1 SMCO2 LY6E B3GNT2 C4orf33 VGF MX1 POLA2 STAT1 ARID5A BANK1 TRIM25 BLNK LMO2 TREX1 CALCOCO2 TNFRSF14 PGAP1 CH25H ISG15 PEX5L PLAAT2 CARD8 PTGER3 EREG PTPRN2 STOX1 DGKG TRIM56 ITPRIP TMEM252 SCLT1 PDE10A CXCL16 PPFIA3 MTF1 ADRB2 TDRD7 HERC5 CCSER1 PGCKA1 N4BP2L1 NOD1 ATP10A NR4A2 ID4 NLRP3 ANO5 ZNF804A CX3CL1 SRGAP2 BLTP3A CNDP2 ANXA10 BEST3 IRX2 MYLK4 RIMS1 PGR ASPHD2 BLOC1S3 OPTN PSORS1C1 VNN2 TNS4 LAMP3 CAPN6 ETS2 IFIT2 THAP3 CAMK2D TMPRSS2 CIART C3 TAP1 ZMYND15 DOCK10 IL31RA ACSM1 ENTREP1 FMR1 SPMIP4 BUB1 PCDHAC2 APOL4 APOL3 SLFN12 CETP STOML1 ROR2 METRNL GFRA2 EPSTI1 PTN FBXO7 DCC BCL2L14 APOBEC3C SCG3 BLZF1 ARHGAP26 KIF6 GSDMD XYLT1 RABAC1 FGF20 SLC25A28 CLDN7 DNAJA1 AGMO CYTH1 TCN2 LRRN4 PARP9 SLC12A7 AMPH EXOC3L4 ANKRD35 RAB42 POF1B PARP10 FES SGCG DCP1A PHAF1 PRKD2 TCF4 CCL5 ADAMTSL3 AZI2 PHACTR1 CASP7 ZNF620 TRIM22 TLR2 MDK PLXNC1 BTG1 NOD2 RAB43 PLEKHA7 ANKFY1 PDK4 B3GNT3 RGS22 MUSTN1 UBE2QL1 CASP4 FKBP1B MYD88 TENT5A TCF7L2 IL10RA SORD IFI27 MED25 TAGAP TAC1 PMAIP1 STBD1 SLC16A3 PHLDA2 CBR3 HLA-DRA TTC39B KLHDC7B SHISA5 C19orf38 IGLON5 HEY2 STAT2 ID1 ZBTB16 NTNG2 C20orf141 HLA-C AIDA CPZ ANKRD37 CHL1 TMEM171 NFE2L3 TMEM268 SCIN CCDC184 DENND5A TRIM38 USP28 ARL14 DIO2 PPP1R13L IL18BP PDE4A ELAVL2 DEFB1 HHLA2 FCAMR HPSE CLTRN MED10 PAOX ELOVL3 NAGK BTN3A3 L3HYPDH HLA-A TNFSF13B RNF122 RSPO3 BRIP1 CTHRC1 BAMBI SLC16A4 IFI35 GRM8 HEXD POPDC1 B3GNT8 TLL2 FGF1 N4BP1 AKAP3 SST SAMD11 TRPM4 JAK2 SALL1 CFH ERAP2 ART3 ETV7 GPR180 RAB39A SMIM14 RASSF10 RTKN2 MAPK4 SPATS2L APOL1 TRIM5 PLA2G4C ANKIB1 CD68 TRIM31 USP25 USP2 PAX5 SLC12A3 FGA IKZF2 GARIN1A ACP2 NPR3 GCH1 FRMD3 NAPA RRAGC NUP160 MRGPRX2 C1S RPS6KC1 WDFY1 IL7 H2AC25 ZNF618 STARD5 PDLIM1 LOC728743 FABP3 SAA1 EDNRB LGMN RNF152 RIGI C1QL2 IFIT5 APOL6 IRX3 MAP1S SETD1B CD40 TSKU SUSD3 LRRC3 LRRC31 RBMS2 IFIT3 RASSF5 PERM1 SNX2 ACSM5 PLAAT4 MCL1 CSF1 NKD1 PCDH17 CYP2B6 TRIM69 PARP14 CARD16 SHISA6 MX2 TMX1 FST GADD45B VWA3B TFAP2C HIRA WARS1 CHD8 PLEKHG7 CCR1 ACY3 AZIN2 CTNNBL1 IGFBP4 INTS12 IL18R1 IFITM3 HMOX1 DPPA2 INPP1 CDK18 ANGPTL6 C2 ENDOD1 PRKCQ CSGALNACT1 GATA3 GABRE CASS4 GBP5 VSIG10L NTRK2 PLEKHG4B ZC3H3 SIDT1 ENG TMEM229B HES4 FXYD6 TGM2 LGALS8 PLAGL1 ZNF710 CCNYL1 TGIF2 ADAR PITX1 OVOL1 CXCL10 EPB41L3 RNASET2 ZNF467 TRIL SERPINB1 SLC44A1 ZDHHC14 DAPP1 ZNF536 FCGR2A LGALS3BP HLA-DPA1 RIMBP2 CMPK2 CLDN23 HK2 SAT1 IFI6 CCDC120 USP42 GTPBP2 ATF5 ZBP1 HPD PROK2 OR52N4 NUB1 RAD9A GPD2 PML RUSC1 LZTS2 TESK2 TRAFD1 ZFP36 TMEM169 POU2F3 DYNLT1 APOBEC3G RBM20 EPHA6 CEACAM1 ZFHX4 MIA2 ATXN7L1 SLC8A1 AGRN ENTREP3 PYCARD RILP PSMB10 CYP2J2 FOXC2 ZBTB33 BST2 SYNJ1 OGFR TLE4 PRKCD NOCT ICAM2 GTPBP1 CXCL14 KMO PLCL1 NEURL3 TYMP RCAN1 HESX1 JAM2 OLFML3 OAS2 GBA3 CYP4B1 STC2 SKIDA1 APOL2 CCL7 NLGN2 SMARCA5 SYNE1 TTLL6 PHACTR4 PPFIA4 TLR4 LGALS9 CDO1 PTPRA FAM90A1 GANC GBP2 IFIT1B PNOC SCN9A PABIR3 GPR15 CHRNA1 IL15RA BCL2L11 PRKCE HELZ2 SMTNL1 DDX4 RNF43 IRF7 MT1M EBF3 SLC28A1 IRX5 ITPR1 SV2B BAZ2A MAFK EIF4E3 IER2 IRX6 SLC2A5 DRC1 LIPC AQP1 SUOX LRP2 PROCR C1orf21 RELL1 MT2A PSME2 STX11

Column: media-6.xlsx-upregulated_genes-1106_genes_are_up-regulated_by_IFNg_adjusted_p-value_0_05_log2FoldChange_1_and_normalized_number_5
Caption: Supplementary Table 3. List of all genes with normalized read counts in each replicate at Control and IFNγ treated Human Primary Proximal Tubules (HTTP), log2 (fold change), p-value and adjusted p-value as well as upregulated gene list and GSEA analysis
Genes (823): FAM177B CFH IKZF4 ELN LRRC4C NRK DDX4 PPP1R13L FOLH1 CLEC2B MED15 IRAG2 ZMYND15 LRP2 GRIK1 TOX3 TEX29 ZFHX2 RYR3 TAS2R20 KDR ZNF536 CEP295NL HLA-DQA1 IPCEF1 ZFPM2 MLXIP ZBED3 CCDC85B CTSO P2RX7 UNC5A CHRNB4 PRSS48 CASP4 CXCL11 TAS2R50 KMT2A PCSK1N DNAH11 GRM3 SCN3B S1PR2 ABHD16A ACKR4 CASP10 CRISPLD1 PCDHGA12 KIAA0319 TAP1 ATP2A1 RAB11B GRIN2D TOX BCORL1 HLA-DOA ZNF267 PRH2 LYPD5 RHBDL2 BCL9L XRN1 LHFPL1 CCDC68 SRCAP APOL6 CIC RUNX1 CEACAM1 HIPK2 NKAIN3 FLT3LG SLC25A22 SLC12A7 CXCL10 EGR3 TAS2R19 ALPK1 PARP3 SIRPD PLAGL2 BGN PHF11 PTH2R ATF7 CLDN20 GBP2 FOXI3 DHX58 NRSN1 BLNK FST GPR171 ECM2 FOXP4 BCL2A1 SRRM2 TLR3 ATP8B4 TNFRSF14 CD47 TLDC2 C1S HNRNPD KIAA0040 MBD5 CLDN14 RAB27B EID3 DOCK10 CHODL FOXC2 IGSF6 NLRP3 ICA1L GIMAP2 ANO4 C20orf141 ZNF385A CTSS BTLA NFAT5 SP2 APOL4 PCLO SFMBT2 ANXA10 TMPRSS11D HELZ2 SOX5 ATF3 SERPIND1 LMO3 LRATD1 TAS2R31 ADH1C MLKL NTNG2 KCNJ9 FRMD3 MUC6 ITGA10 NOVA1 GSAP IMPG1 H4C11 IFI44 RHEBL1 TMEM140 TRPS1 SHH PDCD1LG2 RGS7 SPATA1 MYB FBXO6 SECTM1 RBCK1 ADH4 OR6T1 ZC3HAV1 HORMAD1 GMPR IFNE ARL9 CASZ1 ACBD7 HSH2D ARG1 TFAP2A IRF1 ACSM1 PTPN23 IGFLR1 PLD5 SERTM2 NR5A1 CEP131 ITGA6 KCNIP4 TESK2 CACNB2 LONRF2 EIF2AK2 MNT CIITA PRG4 CYP2J2 KMT2C PTPRH FAM167B PRRT2 ABO MIDEAS IFITM3 SRGAP1 KLF4 PARP8 PM20D1 CXCL9 GAS7 IL4I1 ACVR1C ADAM32 MAMLD1 COL1A1 IL10RA PXT1 CCDC200 IGFN1 C1orf21 KIF18A CPT1A GBP6 C17orf67 DSC1 PSMA4 AANAT ADAM20 DYNLT2 RAPGEF4 STYK1 FNDC1 SLC51B AUTS2 PP2D1 ABRA WNT7B IL7 PLSCR4 IFI35 CMPK2 LRRC4 SOS1 GPR135 PLEKHG7 PCDH17 RNF114 C3 SETBP1 NFIC DLGAP4 ANO7 SHFL IFIT1 RIGI LAMA5 CTAGE6 SAMD9 SCN5A SOX9 P2RY1 STBD1 ADAMTSL1 ZSWIM9 IL32 NPTX1 CD274 PRR12 STX11 LRRN3 MUC16 ZBTB20 STAT2 PRRG4 GBP3 C2 C19orf38 ATP10B EDNRA IL18R1 INF2 SERPINF2 CASP7 PCDH7 ONECUT2 ADM ICAM4 ERAP1 CLDN18 APOL1 SYNPO2 PRKRIP1 LRRC66 MAK IDO1 EN2 DISC1 OR52B6 TRANK1 PHC3 PSME2 WNK4 BCO1 LAMP3 PGAP1 RAB19 ARHGAP20 ZNF865 NME9 DACT2 CHERP GBP5 ASPHD2 RAPH1 HLA-DPB1 IFI30 FYB1 HLX ANKRD22 IL15 MBD6 CALHM6 IFI44L H2BC26 BATF3 RIMS2 GLIPR1L1 L3HYPDH PLA1A DES OAS1 ANGPT1 SIRPB1 SPEN CASP1 HLA-DPA1 IFI27 B3GALT2 EDNRB SMTNL1 MR1 PON1 RERE B3GNT8 GPR83 PYCARD PATL2 XAF1 IQSEC2 IFIT2 ARL14EPL UBE2L6 VPS13C MYCBP2 PCDH9 PRRC2C RMI1 PCDHB15 ZFHX4 SOCS1 FSIP2 HERC5 TACR1 PRR36 PROSER1 LTF GJD3 IL18BP GDF2 OGFR TXLNB JUNB BCL2L14 PLEKHF1 C2orf66 ELAVL2 C2CD4A B2M HLA-G BTN3A3 ZNF107 IKZF2 KCNRG IKBKE PDGFRA N4BP2L1 SMG7 TAS2R13 CYP24A1 NGFR PARP12 KIAA1217 TRPM3 GRAMD1B ZNFX1 MAB21L2 LIMK1 IL12RB2 METTL24 GLIS1 C4orf51 CD74 CADPS2 KLHDC7B IRX6 TSHR EXOC3L4 CCDC9B IFIT5 TRAFD1 SERPING1 H2AC14 H4C12 SLC7A8 RIPOR1 VN1R1 ACSL5 IFI6 NOS2 PITX1 USH2A DDX60L CETP MDGA1 TRIM56 BRD4 CNGB3 GADD45G PKD1L2 MYRFL UTRN TAS2R30 FAM124A SAMHD1 RND3 FCGR2A PLAAT4 B3GNT6 CARD16 PGCKA1 ITK SULT1C3 ZFHX3 SEPTIN4 GSDMD HLA-DQB2 IL12RB1 PARP9 CAPN15 POM121C LXN ANGPTL4 LTBP4 TAF15 CAPS2 GRM4 C1R SP140L BICD1 RNF19B CSF1 ASGR1 TICAM1 HLA-F RCSD1 OASL KCNG3 TTLL6 ACVRL1 TRIM21 PLEC RSAD2 TRIB2 TYMP STAT1 IRF2 OGN SAMD9L LAT2 ETV7 LGALS9 SP110 NOD2 MST1R ELK4 COL27A1 IL12A SMIM18 TLR4 ANGPTL1 PSMB9 NEURL3 PLAAT2 VNN2 PAX2 STXBP5L SSC5D IFIH1 KDM6B PLEKHG4B ASB14 MX1 USP18 GBP4 ATXN7 NPAS3 RORB GBP1 LRCH2 SPDYE6 TBX3 RYR2 NLRC5 SLC12A5 SLFN5 GRIK5 POLR2A TNRC18 ACY3 PGR ZFPM1 DDX60 GNRHR NRXN3 SHANK1 NRG4 CIMAP1B RARRES1 CCN4 ADGRG2 GPR22 PHACTR1 SETD1A BPGM ZBP1 NKD2 PSMB8 PLSCR1 IRF9 MYL4 HIC1 SLC17A8 CPEB3 ARID1A DNPEP UBA7 CREBBP ERVFRD-1 TNXB LUC7L2 MATK NFIX HAPLN3 NRN1 NR1D1 NUB1 SLC15A3 POU2F3 CD37 KCNT2 SSTR2 BTN3A2 RIPOR2 ADAMTS8 PARP11 A2M TVP23C SETD1B CCL7 KCNC3 FOXF2 DTX3L LMO2 PABIR3 APOL3 CACNA1A ACSS1 HLA-E TNFSF13B GALNT9 MIDN APOBEC3F IL33 CCNK HAS2 SEMA6B NMI SCN9A C3AR1 PARP10 TRHR GPR21 ZFP36L2 NPIPB11 EGR2 SLC25A28 KCNJ13 PROX1 APOBEC3G MX2 HCFC1 CLIP3 TNFSF10 ADAT3 FMN1 ANGPT2 ASAP3 TRIM14 HLA-DRA NUTM2G CYP4A22 TAPBP EHD2 ZFP36 KMT2E TAP2 RNF148 CHRNA1 BTN3A1 PIK3AP1 RNF113B SKI FCGBP PLP1 PRDM1 GATAD2B TGFB1 SLC2A5 LRRTM2 ZNF711 GPR132 ISG15 EP300 CD38 EBF3 TSPYL6 TMPRSS3 EHMT1 H2AC12 MMP25 MIA2 SHOC1 SOD2 TENM1 SPSB4 PML SYT15 RASGRF1 MGRN1 PLN CFB VAMP5 SPARCL1 EP400 FN3K HEXD EYS WARS1 RND1 UNC5C ZNF703 PARP14 THEMIS2 ENG PROSER3 UBD GPR82 HLA-DRB5 ZBTB7A MT1X NPIPB5 BMP8B MKI67 SHANK3 EPSTI1 HLA-DOB GUK1 IFIT1B PCGF2 C1QL2 OMG EVI2A ZMIZ1 POU5F2 HIVEP3 CX3CL1 TRIM69 DCC HERC6 SYNPO PATL1 BTC NCOA6 CLIC5 PKMYT1 CBR3 VEGFC GPR52 BATF2 SLC9C1 LY75 PRAG1 HLA-DRB1 FBLN5 CAMK1D ZNF114 NPIPB3 RNF133 MDK IL22RA1 TRAPPC5 CCDC89 MCUB MEGF11 CATSPERE SPDYE1 SLC38A4 SLC27A2 NR2F2 TRIM22 HELB PIGR BST2 PMAIP1 NUGGC SLITRK2 RHD ARPP21 RELN HLA-C NCOR2 DGKG KLHL29 SV2B JAM2 TCAF2 NICOL1 TAPBPL RTP4 CPXM1 HLA-DMA GLI3 IFIT3 POPDC1 ZNF628 CCL5 EGR1 TPP1 TUBA3D AJM1 SP100 OAS2 TRIM31 LZTS1 FAM78B ISG20 CLEC2D ZFP36L1 GRM8 LAP3 OAS3 FLG2 SCARF1 RILP CA1 ALK SPAAR POU3F2 PSMB10 ATN1 NELL2 FBRS HLA-B CABCOCO1 C6orf163 CRTC1 MYO1H GBP7 CYP4B1 FEZF2 TCF7L2 PRLR KMT2D HLA-DMB ICAM1 LRP2BP NWD1 APOL2 RAI1 RNF213 CMYA5 TENT5C BICRA GPR34 MXRA5 BEGAIN LDHAL6A RHBDF2 GPR18 LRRC19 HTR2B GPM6B OR2AT4 JAK2 H4C13 HHLA2 IRF7 PTPN12 C17orf78 ANKRD30BL APOBEC3D SMG1 CPZ MUC1 RASGRP3 PTGS2 IL15RA NEB XPR1 HEY2 ID2 FLT4 EVI2B STEAP4 IFITM1 FAM117B CD40 RFX7 HLA-DQB1 PCSK1 C15orf61 ERAP2

Column: media-4.xlsx-upregulated_genes-735_genes_are_up-regulated_by_IFNa_adjusted_p-value_0_05_log2FoldChange_1_and_normalized_number_5
Caption: significantly induced by IFNα, 1218 by IFNβ, 1106 by IFNγ and 2142 by IL-1β (**Supplementary Tables 1**)  Supplementary Table 1. List of all genes with normalized read counts in each replicate at Control and IFNα treated Human Primary Proximal Tubules (HTTP), log2 (fold change), p-value and adjusted p-value as well as upregulated gene list and GSEA analysis
Genes (642): IL1RN SHFL CYP4B1 NFIC SPATS2L SLC12A3 PROCR ZNF257 CR2 CPNE4 RMI1 LGR6 ZC3HAV1 FOLH1 CASS4 C1orf21 SAA2 TMEM106A DDX60L LAP3 PTN ANKRD30BL EREG CYP2J2 TCF7L2 BICD1 NLRC5 CFH JAM2 NEURL3 CIITA ID4 GRM8 PIK3AP1 ADAMTSL3 NKD1 INO80D TNFSF13B PARP10 ALK SRGAP1 ZFHX3 CXCL11 CREBBP PABIR2 GPR37 CASZ1 LYSMD2 UBA7 ZNF296 TMPRSS3 SCIN ERAP2 TRIM25 S1PR2 NPIPB5 TRIM5 ANGPTL6 ZNF107 MX1 DCP1A TMTC1 PRR36 PPM1K STYK1 RTP4 PROX1 SLFN5 BICRA SP2 HDX LONRF2 XRN1 ELK4 MYRIP RGS22 APOL1 USP14 HEXD NFAT5 IL22RA1 NMI TRIM22 POLR2M POLR2A IFIT3 IFI27 KIAA1755 IQGAP2 CXCL16 PCDH17 BGN FOXF2 COL11A1 CACNG8 ID1 ADGRG2 LGALS9 SIRPB2 C4orf33 NKD2 CLTRN TREX1 ADAR PNPT1 DDX60 SMG1 DTX3L GALNT3 INKA1 GPM6A CCDC9B PTPRN2 ZFYVE26 TCF21 TNFSF10 IFI35 VNN2 CMYA5 PLAAT4 IKZF2 LMO2 PLAAT2 RIGI PDE10A ETV7 ROBO4 FCGBP GBP6 CALHM6 CCL5 NCOA7 LGALS3BP TENT5A SLC25A28 PTCH2 GPR135 FBXO6 VTCN1 CADPS2 OSR2 CCN4 IL15RA SRCAP B3GNT6 OR52N4 F5 PDE4B TLE4 RAPH1 BAHCC1 SAMD9 IFIH1 GARIN1A SERPIND1 ZBED3 IL4I1 SIDT1 PDCD1LG2 EXOC3L4 SON LRRC3 LRRC4C ABI3BP GMPR SP110 PARP12 EN2 SAMHD1 PSMB10 TRIL ACY3 IFITM1 BICDL2 STARD5 CD7 SLC1A3 QSER1 HNRNPD NT5C3A ZCCHC2 TRIM38 HLA-C ENPP1 IL1RAPL1 CABCOCO1 BRCA2 ZNF703 POF1B HSH2D SLC2A12 HLA-DRB5 ITGA10 PCGF5 CMPK2 ACE2 NFIX PDE3A CLIP3 TRPM3 CLDN23 SFTPD MCUB PLA1A FMN1 MILR1 TAP2 TEX12 TNFSF18 B3GNT7 SERTM2 RSAD2 INPP1 GAL3ST4 PROSER1 IL12RB1 CD47 DSC1 PABIR3 C3AR1 KDM6B IFIT1 TDRD7 NOD2 USP18 CPT1A SMG7 OLFML3 CDSN C17orf67 PRRC2C OR6T1 HLA-DRA ZNF467 CEACAM1 ART3 SIX1 H2AC25 ANGPT1 HFE ARL14EPL GLI3 ZBTB42 KLK10 MAP2K6 HELZ2 ZFHX2 RIPOR2 IRF2 NR2F2 STARD4 UBE2L6 CTSO SLC12A1 APOBEC3G SLC28A1 TMEM62 PMAIP1 SLFN12L CMTR1 SCN9A CHRNA1 FMR1 IL11 IRF1 CPEB3 VSIG10L NPR3 ZFP36L2 PTPN12 HTR6 FGB IRF9 TLR3 RIPK3 PLSCR1 RBM11 BANK1 LAG3 TAGAP DHX58 NR1D1 OASL RBM43 FAP PEX5L PDK4 FKBP1B TFAP2A CETP APOBEC3F TCAF2 IGLON5 FBXO11 IFI30 ZBP1 THEMIS2 CSGALNACT1 CXCL9 LY6E HLA-G TMEM229B C6orf62 GBP3 PDZD2 PSMB8 ANO5 RSPO3 APOL3 GFRA2 KL KCNT2 BCORL1 SCLT1 RASGEF1B ID3 TLR2 ELF1 SMTNL1 ANXA10 METTL24 ZFHX4 CACNA1I HLA-DPA1 ZNFX1 DPEP1 FLT3LG RAB27B CASP1 ARL14 C15orf61 IL31RA CCSER1 OAS2 PDCD1 APOL2 COXFA4L3 BRIP1 PLAGL2 PCLO SEC63 PTPN23 ATXN7 NUPR1 NTNG2 PSORS1C2 TMEM268 SSC5D SP100 UNC93B1 TRIM31 CH25H PRR12 HHLA2 APOBEC3D RIPOR1 TRIM14 MASTL PLXNC1 FOXI3 SOX5 LRCH2 APOL4 SLITRK2 ACSM5 BLTP3A ACKR4 SPMIP4 SYNPO2 ATF7 GBP7 NPNT MX2 RFX7 ZMYND15 IDO1 S1PR3 DSP PGCKA1 GBP2 CD68 TRIM69 RICTOR ABCC6 BEST3 SELL PI4K2B CDK18 SOCS1 DPP4 SAMD9L H2BC26 SAA1 GBA3 EPB41L3 UNC5C KMO MUC16 IFIT2 IFI44L LYPD5 DAPP1 TRIM34 UBD IFI6 PML SLC8A2 TRANK1 SYT15 PSME2 NKAPL C2orf66 ANKFY1 IFIT5 ISG20 ERICH3 EPSTI1 SETD1B B2M PLEKHA4 HPSE IFI44 HLA-DRB1 HLA-F MUC1 BMP8B SECISBP2L DDO ZBTB20 OAS1 PLEKHG7 APOL6 C3 CHL1 ZFP36L1 CXCL10 ADGRB3 NUB1 STOX1 N4BP1 SPSB4 TCF4 ANKRD45 CXCL14 SCARB2 ZNF618 SDS PTGFR EGF BATF3 IGFN1 PATL1 JAK2 FGF1 CFB IFIT1B CACNA1A HIC1 GTPBP1 PHACTR4 CAMK1D AAK1 HLA-E WARS1 IL33 TLDC2 CIMAP1B BCL2L14 HES7 LGMN CNP BTN3A3 HES4 GABRE BRD4 HERC6 LRP2 DCHS2 LAMP3 SRRM2 EIF2AK2 GRIK5 TMEM140 ERAP1 MBD6 GATAD2B SSTR2 ZNF273 MTMR11 IRF7 TAP1 CALHM5 ADM PRRT2 IFITM2 PHF11 OGFR IFITM3 NR5A1 MAB21L3 DNER ACSL5 KMT2A CYTIP AZI2 ABO SEPTIN4 TTC39B SLC6A9 FBLN5 GBP4 RET HERC5 IL16 BCL9L CYP2B6 MDK NPIPB3 SCG3 ASGR1 RASGRP3 TRADD ARID1A PGR PIGR PLSCR4 SLFN12 BTC TENT5C HLA-DOB IRAK3 EP300 KCNC3 MOV10 COL17A1 FN3K RND3 SERPINB1 ATN1 IL18BP DCC SPTBN5 ZBTB16 FXYD6 CD38 PLCL1 PAX2 APBA1 CD34 AGBL2 IFI16 TMEM123 ITIH4 MT1M PRLR CD164 MUC13 TRIM21 CARD16 PHOX2A FAM120C NFASC ACVR1C CCNK SLC15A3 SLC8A1 STAT1 RAB42 DGKB TTLL6 UBQLNL PDGFRL GIMAP2 TLR1 MXRA5 COL1A1 GBP5 BTN3A1 PSMB9 MYD88 SPEN SERPING1 CEP295NL SLPI PTGS2 GNB4 ATXN7L1 RORB BATF2 GBP1 POPDC1 PLP1 MAPK8IP2 TRAFD1 BST2 PRKD2 BLNK CLEC2B HLA-B PXT1 MAP2 BMPR2 STAT2 NEBL TXLNB C1R CTSS MR1 LAMA1 XAF1 ANGPTL1 NFE2L3 PGAP1 C1S CD274 SEMA3D RERE MIA2 NLGN2 ISG15 SECTM1 RBMXL2 PATL2 KMT2D SETD1A C2 TYMP LRRC31 PARP9 MAN1C1 ACVRL1 PARP14 FYB1 ADAMTS8 KCNJ14 RUFY4 ZNF385A OAS3 MLKL IL18R1 SLC44A1 RNF213
